Paper: PMC8823376
Source: Rummagene, which extracts columns of genes from supplementary tables. Genes are given as human symbols even where the study used another organism, and not in the table's order.

Column: NIHMS1687331-supplement-Supplemental_Table_7.xlsx-suppTable-Unnamed_8
Caption: of past year PM2.5 exposure and the nasal methlyome did not show sex-specific differences (**supplemental table 7**)
Genes (19): IMPG1 KIDINS220 WSB1 VPS53 SHB MECR EMB TMEM214 PAG1 SCNN1D LGR6 ATAD3C ELFN2 DIP2C SLC2A9 DCHS2 MACROD2 PPP2R5C RBCK1

Column: NIHMS1687331-supplement-Supplemental_Table_6.xlsx-EWAS_of_Asthma-Unnamed_8
Genes (229): GDF5 TMED3 UCP3 PI4KA HNRNPM TRIO TBC1D22A MRAP SERINC5 PIAS1 ABHD17C RASSF2 INHBB DNAAF10 SPRYD4 MSI2 CXXC5 HIPK2 EHD1 FARSA EEFSEC MYL9 MYO1E ENPP4 CELF6 RXRA FRRS1 LIF FUCA2 ANAPC1 FAXDC2 MYSM1 RASGRP1 EXD2 CEP76 TMCC1 INO80C RIN3 PSMC5 ACCS LMNTD1 P4HTM NARF TPCN1 RNF122 SALL1 LGALS4 FIG4 RPS6KA2 SGPL1 MAP3K7CL GALNT7 GABPB1 SLC68A1 THADA POPDC2 NHSL3 SNX2 CCDC174 NR2C2 RPTOR ZFAT METRNL MTCL1 IL3 DAP AUH DYNC1H1 STX6 MRPL44 PCDHGA8 SERPINC1 FADS2 GLI3 CACUL1 TJP3 NADK RREB1 BCAT1 MTMR7 GID8 YPEL5 STX2 NECTIN1 DRAXIN TAF4B STAT1 EPX SVIL IL2RA VANGL2 RGS14 PDZK1IP1 BACH1 SEPHS2 MAN1C1 SH3BP2 NOS1AP SEC31B CLASP1 OAF EIF4A3 NGF PPARGC1B COL15A1 CFAP119 ACOT7 ATG14 PIK3AP1 ST7 PTPRS ELAPOR1 TRIB1 PRKCZ ELMO1 CCDC127 DNER MYCL P3H2 GGCX CRTC3 PHGR1 GNLY KSR1 DAZAP1 CDC14A SLC66A2 ZBTB48 STAT4 CYTH1 CDK6 GALC SYNDIG1 ADGRL1 GLUL RRBP1 NDRG2 RAB11FIP4 MYRF ADORA3 ARID1A CHI3L1 UPK3A CCDC57 SLC45A4 PTPRE GPR26 CHGA ARPP19 SSBP3 ACKR3 TAOK3 AVL9 HRH1 GLB1 COL11A2 SEMA7A EVL TENT5A HNRNPLL STRN4 HSD17B12 PTS SLC7A1 PLK2 CYB561 CDH23 TNR PCCA TGFB3 PIK3R3 KCNMA1 ADA MICAL2 MSANTD1 USP7 WDR46 TOMM34 MAPK13 SUSD6 HDAC4 MYLIP NRCAM EARS2 GALNT16 AP5B1 NR0B2 PNLIPRP3 TNIK COPS8 KCNH2 ZNF862 ZDHHC3 RPE65 IL1R2 MYEOV LGR6 C1orf105 SCEL MGAT3 PMP22 NIBAN2 C10orf71 SMIM1 RAB11FIP1 IL4 NR3C1 SLC25A26 FOXJ3 RASSF3 MNT ZFPM1 SYVN1 VPS13B SLC22A5 NCOR2 NACC2 INPP5A GSTM3 MVB12B CLC EPS15L1 S100A10 IL13 CLN8 CACNA1S ATPAF2 HIBADH PTGDR2

Column: NIHMS1687331-supplement-Supplemental_Table_8__9__10.docx-0-Gene_Closest_gene
Caption: the Bonferroni threshold level, and 9 CpGs that were significant at FDR < 0.05 (**Supplemental table 8**)
Genes (7): APBB2 RMND5B ACAD10 SIX5 THEMIS VASN MOSMO
